Paper: PMC6145444
Source: Rummagene, which extracts columns of genes from supplementary tables. Genes are given as human symbols even where the study used another organism, and not in the table's order.

Column: NIHMS78112-supplement-Supplementary_table_1.xlsx-TABLE_1_CRISPR-Cas9_screen-Unnamed_7
Caption: RIF1 and MAD2L2 whose products form a complex21, we identified several new suppressor candidates (**Supplementary Table 1**)
Genes (10): REV1, DYNLL1, TEN1, CTC1, REV3L, MAD2L2, ATMIN, STN1, PARG, DYNLL2
